Paper: PMC10087285
Gene lists read by software from the paper's tables and supplementary files (Rummagene). Names were converted to human gene symbols, whatever the organism studied; row order is not kept.

Column: v1.xml-Table_1-Symbol
Genes (6): SERINC5, PLAG1, HMGA2, FNDC4, KLK7, CDH3
